Paper: PMC9841762
Gene lists read by software from the paper's tables and supplementary files (Rummagene). Names were converted to human gene symbols, whatever the organism studied; row order is not kept.

Column: mpp-0031-0540.nxml--Groups
Genes (5): IL6, JAK2, SOCS3, STAT3, TBXT
